Source: Rummagene, which extracts columns of genes from supplementary tables. Genes are given as human symbols even where the study used another organism, and not in the table's order.

Genes (18): SETBP1, DNMT3A, TP53, NRAS, EZH2, CUX1, RUNX1, IDH2, SF3B1, CBL, BCOR, KMT2C, KMT2D, STAG2, ZRSR2, NF1, U2AF1, TET2
Column: 41375_2023_2094_MOESM1_ESM.pdf-1-A_B

Paper: PMC10844088
